Gene lists read by software from the paper's tables and supplementary files (Rummagene). Names were converted to human gene symbols, whatever the organism studied; row order is not kept.

Genes (10): C12orf57 C2 C3 C4A C5 C6 C7 C9 PLAC8 SUPT20H
Column: oncotarget-09-3394.nxml--Case_No
Caption: the paired primary tumors and metastases (Supplementary Table 1). The copy number status of 12**3**  Candidate gene list summarized to highlight differences in the copy numberCSMD3TRPS1TGFBR2CTNNB1FHITMACROD2RBFOX1PTK2VPS13BIRS2CBLBKALRNWHSC1L1FGFR1MYC

Genes (15): CBLB CSMD3 CTNNB1 FGFR1 FHIT IRS2 KALRN MACROD2 MYC NSD3 PTK2 RBFOX1 TGFBR2 TRPS1 VPS13B
Column: oncotarget-09-3394.nxml--Gene

Genes (187): ACVR1B ADAM29 ADAM32 AGBL4 AHCY ALK APC APOL6 ARHGDIB ARID1A ARID2 ATM ATPSCKMT AURKA AXIN1 AXIN2 BAX BCL2L1 BLM BMP7 BMPR1A BRAF BRCA2 BUB1 CABLES1 CARD11 CASP3 CASP7 CBLB CCDC68 CCN5 CCND2 CD226 CDC25B CDH1 CDH11 CDH2 CDK8 CDX2 CELF4 CFAP52 CHRNA7 CNTRL CSMD1 CSMD3 CTNNB1 CUBN CXCL6 CYP3A5 DAPK1 DCC DLC1 DNMT1 DPYD EDNRB EEF1A2 EGFR EIF4A2 EIF4E EPHA3 EPHA4 EPHA5 ERBB2 ERBB3 ERBB4 ERCC1 ETS2 FBN2 FBXW7 FGFR1 FGFR3 FHIT FMN2 FN1 GLI3 GMDS GNAS GPC5 HCN1 HDAC1 HDAC2 HDAC3 HERC2 HNF4A IGF2 INSM1 IRS2 JARID2 KALRN KDR KLF5 KRAS LAMA1 LIFR LRP1B LRP2 LRRK2 LRRN3 LTBP4 MACROD2 MAP2K4 MAPRE2 MET MMP17 MMP24 MMP9 MSH2 MSLN MTOR MTUS1 MUC16 MUTYH MYC NELFCD NOTCH3 NRAS NSD3 PAPPA PCDHA3 PCNA PDCD1 PDE4D PHLPP1 PI4KA PIK3CA PLCG1 PLK1 PODXL POFUT1 POLD1 POLE2 PPP2CB PREX2 PRKAB2 PRKD1 PRKG1 PRKN PRPF6 PTEN PTK2 PTPRD PTPRT PTPRU PXDN RALBP1 RAPGEF5 RAX RBFOX1 RERGL RNF43 ROBO1 RPN2 RUNX3 S100A2 SMAD2 SMAD3 SMAD4 SNAI1 SOCS6 SOX11 SOX9 STK11 SULT1B1 SYNE1 TCF4 TCF7L2 TET1 TGFBR2 TIAM1 TNFAIP3 TNRC6B TOP1 TP53 TPR TRPS1 TWIST2 TYMS UGT1A8 UGT2B28 VEGFA VPS13B WFDC2 WNK1 WNT2 WWOX ZNF24 ZNF521
Column: oncotarget-09-3394-s002.xlsx-Sheet1-The_188_colorectal_cancer_genes_analyzed_in_this_study
Caption: number status for 188 candidate CRC genes in the paired primary tumors and metastases (**Supplementary Table 1**)

Paper: PMC5790471
